Gene lists read by software from the paper's tables and supplementary files (Rummagene). Names were converted to human gene symbols, whatever the organism studied; row order is not kept.

Genes (10): IL6, CXCL2, CXCL1, CCL2, GAPDH, IL5, CX3CL1, CCL20, IL4, IL33R
Column: pntd.0003514.s002.doc-0-Gene
Caption: detection method. The specific primers for each gene are shown in the supporting information **S2 Table**  Primer sequences for use in real-time PCR.(DOC)  Click here for additional data file

Paper: PMC4319827
